Paper: PMC8568523
Source: Rummagene, which extracts columns of genes from supplementary tables. Genes are given as human symbols even where the study used another organism, and not in the table's order.

Column: 6464686.f1.docx-1-Antibody
Caption: Supplementary Table 1: the primer sequences of target genes in real-time PCR. Supplementary Table 2: the antibodies used in Western blotting. Supplementary Table 3: specific proteins in follicular fluid samples detected by proteomic profiling  Click here for additional data file
Genes (5): BAX, CASP3, CASP9, GAPDH, TP53

Column: 6464686.f1.docx-2-gene_name
Genes (16): CCL1, CCL25, CXCL10, EDA2R, FGF9, GPC3, ICAM1, IGFBP4, IGFBP6, IL13RA2, IL23A, INS, PDGFB, TGFBR1, TNFRSF13C, WIF1
